Paper: PMC5714890
Gene lists read by software from the paper's tables and supplementary files (Rummagene). Names were converted to human gene symbols, whatever the organism studied; row order is not kept.

Column: fphys-08-00948.nxml--Unnamed_0
Caption: the total number of DE genes identified across treatments. Of the 2,926 DE genes, 63**7**  Common DE genes [FDR p-values (< 0.05), |Log2FC| >1.0] showing consistent directional change by treatmentGeneABLIM2LOC104912064APBA2ARHGAP28ASAP3BCL6C8H10orf71CDK18CHST1COL3A1COL4A1DCXLOC104911002LOC100540803LOC100545932LOC104910320LOC104910337LOC100539830FRAS1GNG2GRIN2AGUCA1BLOC104909294LOC100541783INHALOC100547979LOC104917153KLBKLHL31LEF1LHFPL3LOC104912085LOC104914708LTBP2LOC104909252LOC100543020LOC100549331LOC100544354LOC104914128NFATC2OASLOPCMLP2RY1PALMDLOC104914006LOC104914794RYR1LOC104916851LOC104917345LOC104913331SHROOM1LOC100546217TIMP3LOC100542775C1QTNF4CD36CNDP1LOC100550279ENTPD3ESAMETV7LOC104917139LOC100539100LOC100543128IL18BPLOC104916207LRATLOC100549167MTNR1ALOC104909506LOC104910409LOC104911590LOC104912270LOC104912544LOC104913567LOC104913826LOC104914493NOXO1NTSR1PCBP3PIGMPLS1PTGR1RANBP17SERPINF2SH2D4ASH2D5SH3GLB2LOC104915044
Genes (48): SHROOM1 PALMD KLHL31 APBA2 BCL6 CD36 P2RY1 ASAP3 RANBP17 LTBP2 PIGM CHST1 IL18BP TIMP3 SH3GLB2 LHFPL3 SH2D4A LEF1 PCBP3 SERPINF2 ARHGAP28 PTGR1 MTNR1A CDK18 NOXO1 GUCA1B KLB NFATC2 CNDP1 ABLIM2 PLS1 INHA OASL SH2D5 ETV7 GNG2 GRIN2A ENTPD3 COL3A1 RYR1 OPCML LRAT NTSR1 DCX ESAM COL4A1 FRAS1 C1QTNF4
